Paper: PMC7026070
Source: Rummagene, which extracts columns of genes from supplementary tables. Genes are given as human symbols even where the study used another organism, and not in the table's order.

Column: 41598_2020_Article_59379.nxml--Gene_symbol
Caption: total of 66 de novo, protein-altering and splice variants in 66 different genes in **2**  Prioritized list of de novo variants identified in the analysis of 30 parent-child triosREV1NBEAL2CPSF1SUSD1STIP1TAF15KIF16BMAGEC3MDH1PROKR1GRIA2FSTSTIM1CASC3
Genes (14): CASC3, CPSF1, FST, GRIA2, KIF16B, MAGEC3, MDH1, NBEAL2, PROKR1, REV1, STIM1, STIP1, SUSD1, TAF15

Column: 41598_2020_59379_MOESM2_ESM.xlsx-Supp_Table_2_all_variants-Unnamed_5
Caption: We identified a total of 496,654 variants that passed the quality filters in the **1**  Supplementary Tables 1 and 2
Genes (321): A1CF, ABCA2, ABHD16B, ACAP2, ADAMTS20, ADAMTS3, ADAMTS9, AHSA1, AMMECR1, ANAPC5, ANKZF1, ANO5, APC, APLF, ARHGAP28, ARHGEF12, ASCC1, ASTN2, ATG4D, ATP10B, AXDND1, AXL, BICD2, BPIFA3, BRDT, BRINP1, BRINP3, BRIP1, C7, CALHM3, CAMK1, CASC3, CASQ2, CCDC125, CCDC170, CCDC9, CCN4, CD22, CDC27, CDK18, CERS5, CFAP251, CHADL, CISD1, CLCA1, CMBL, CNTN2, COL16A1, COP1, CPNE1, CPNE2, CRYBB3, CSMD2, CUTC, CYFIP2, DAAM2, DCAF13, DCDC1, DCT, DGKB, DHX30, DHX34, DHX38, DIPK1B, DNAH11, DNAH17, DNAH5, DNAH6, DNAH8, DNAH9, DNAJC19, EDEM3, EDRF1, EFR3B, EGLN3, ELMO1, ERBB3, ERBIN, ERICH5, ERVFRD-1, EXOSC1, EYA4, FBN2, FBRSL1, FBXL2, FBXO17, FFAR4, FGFR3, FHAD1, FLNB, FMN1, FMO2, FMO3, FMOD, FRA10AC1, FST, GAA, GALNT3, GALNT5, GART, GMCL1, GMPR2, GRIA2, GSTM3, HDAC9, HELQ, HMBS, HNF1A, HOXB6, HSF2, HSPG2, HTT, HYOU1, HYPK, IGFBP3, IL31RA, IL36RN, ILDR2, INTS7, IRF5, IRX5, ITGA10, ITGA9, ITGB3, KANK4, KAT2B, KAT7, KATNA1, KCNG3, KCNMB2, KCTD20, KDM2B, KIAA0319, KIF16B, KIF4A, KIF5C, KLHL31, KRT6A, KRT80, LAMA2, LDAH, LGMN, LOXHD1, LOXL1, LOXL4, LRP12, LRRFIP1, LRWD1, LZTR1, MAN2A1, MAP6, MAST2, MAST3, MCM6, MDH1, MEGF10, MGAM, MIOS, MLC1, MMP19, MMP8, MPEG1, MPHOSPH8, MUC16, MYO10, MYO1H, MYO5B, MYO5C, NADK2, NAV2, NCAPD3, NCBP3, NCF4, NDUFA10, NEB, NEK5, NKTR, NSMCE4A, OR4P4, OTOG, OXSM, PABPC4, PAK2, PDE11A, PDZD2, PEX1, PIGF, PITPNM3, PITRM1, PKD2, PLCB3, PLEK2, PLEKHG2, PLPPR2, PLXNB2, POU2F3, PPIL6, PRDM15, PRKAG3, PRKCSH, PRORP, PSMC3IP, PSTK, PTPN13, PTPRN2, PTRH2, RAB11FIP4, RABGAP1, RANBP9, RAP1GAP, RAPH1, RBCK1, RC3H1, RIMS2, RMDN1, RNF103, RNF213, RNF223, RNF224, ROBO2, RPIA, RRAGD, RSRP1, RUNX2, SACS, SAMD4A, SCARA5, SCUBE2, SCUBE3, SDC3, SDCCAG8, SDR42E1, SEMA3A, SEMA3G, SETBP1, SHMT2, SHPRH, SI, SLA, SLC10A5, SLC19A2, SLC1A3, SLC38A11, SLC5A12, SLC60A1, SLC7A11, SLIT3, SLITRK6, SMAD9, SMARCA5, SNRNP200, SNX5, SNX6, SORBS3, SP100, SP9, SPAG5, SPATC1L, SPG11, SPMIP5, SREBF2, SRRM1, STAM2, STARD9, STIM1, STXBP5L, SUGCT, SUMF1, SZT2, TAF15, TEKTIP1, TENT5B, TEX10, TEX264, TJAP1, TLE4, TLN2, TLR3, TMEM18, TMEM229A, TMTC4, TNC, TNK1, TNK2, TNNC1, TRIM35, TRMT44, TRPV6, TRRAP, TSEN54, TTC23, TTC5, TXNRD2, TYW3, UBR3, UBR4, UBXN10, UNC79, UQCRC1, UROD, USP28, USP8, UTP20, UTRN, VCL, WDR35, WDR45B, WDR81, WFIKKN2, WNK4, YARS1, YLPM1, ZDHHC1, ZFYVE27, ZNF12, ZNF16, ZNF189, ZNF277, ZNF687, ZNF703, ZNHIT6

Column: 41598_2020_59379_MOESM2_ESM.xlsx-Supp_Table_1_denovo_variants-Unnamed_5
Caption: We identified a total of 496,654 variants that passed the quality filters in the **1**  Supplementary Tables 1 and 2
Genes (66): ADAM7, AGTPBP1, AOC3, ARMCX3, BTD, CACNA1C, CACNA1E, CAD, CAMK2G, CAPN15, CARD9, CASC3, CDH17, CIDEC, COL4A1, CPSF1, CYLC1, CYP4A22, DNAH9, DNAI1, DUSP2, FCGBP, FCGR3B, FST, GNAQ, GRIA2, GRID2, IL16, KIF16B, LAMA1, LRRC4C, LRRC55, LRRIQ3, LTB4R2, MAGEC3, MDH1, MINPP1, MOG, NBEAL2, NKRF, NLGN2, NPHP1, NUTM1, OTUD6A, PCDHB10, PCDHGB2, PEAK1, PKLR, POLR3K, PROKR1, PRR12, RDM1, REV1, RP1L1, SLC27A5, SNX17, SPTAN1, STIM1, STIP1, STPG3, SUSD1, TAF15, TLR7, VEPH1, ZNF575, ZNF649
